Paper: PMC11889468
Source: Rummagene, which extracts columns of genes from supplementary tables. Genes are given as human symbols even where the study used another organism, and not in the table's order.

Column: jamanetwopen-e250185-s002.pdf-3-Gene
Genes (17): MUTYH, RAD51D, MLH1, CHEK2, CDKN2A, PMS2, ATM, APC, MITF, PALB2, BARD1, MSH2, BRIP1, BRCA1, NBN, BRCA2, MSH6
